Paper: PMC13594708
Source: Rummagene, which extracts columns of genes from supplementary tables. Genes are given as human symbols even where the study used another organism, and not in the table's order.

Column: mmc3.xlsx-S2_IgMmem_score-gene
Genes (59): ADD3, AHNAK, ANXA2, ANXA4, AP1S2, ATP2A3, ATP2B1, CD99, CIB1, CIITA, COTL1, COX20, CRIP1, DDAH2, EMP3, EVI2B, EZR, FAM107B, FCRL3, FCRL5, FGR, FLNA, FOXP1, GABARAPL2, GAPT, GNAI2, HCK, ITGB1, JUND, KLF2, KLF6, KLK1, LGALS1, LITAF, LRRFIP1, MARCKS, MS4A1, NBPF14, PCSK7, PHIP, POU2F2, PPP1R14A, PRKCB, PTP4A2, PYCARD, S100A10, S100A11, S100A4, S100A6, SCIMP, SEMA4B, SPTBN1, SRRM2, TAGLN2, TLE5, TSPO, TTN, UCP2, YWHAH

Column: mmc5.xlsx-S4_top13_gene_table-HC_T1
Genes (11): ANXA11, CCNI, CD96, CSMD1, HLA-A, HLA-DQA2, HSP90AA1, NOP53, RASGEF1B, SARAF, TNFRSF13C

Column: mmc5.xlsx-S4_top13_gene_table-HC_T2
Genes (11): BACH2, CD96, CHPT1, CSMD1, CXCR4, HLA-A, HLA-DRB5, NOP53, RASGEF1B, SF1, VAMP2

Column: mmc5.xlsx-S4_top13_gene_table-HC_MZP
Genes (11): CROCC, CXXC5, EEF2, HLA-A, HLA-DRB5, HSP90AA1, KMT2E, LYN, NOP53, RASGEF1B, RBM3

Column: mmc5.xlsx-S4_top13_gene_table-HC_CD27
Genes (10): CSMD1, EEF1A1, EEF2, HLA-A, HLA-B, HSP90AA1, PRKCB, RASGEF1B, VAMP2, ZBTB20

Column: mmc5.xlsx-S4_top13_gene_table-SSc_T1
Genes (12): CD69, CLMB, COX7B, COXFA4, DUSP1, FOS, HLA-DRB1, IFITM1, IFITM2, LAMTOR5, TMSB10, VPREB3

Column: mmc5.xlsx-S4_top13_gene_table-SSc_T2
Genes (11): ATP5F1E, CD69, COX7C, DUSP1, FAU, FOS, HLA-DRB1, IFITM2, KIF5C, TMSB10, TMSB4X

Column: mmc5.xlsx-S4_top13_gene_table-SSc_MZP
Genes (12): ATP5F1E, ATP5MF, DUSP1, ERH, FAU, FOS, HLA-DRB1, IFITM1, IFITM2, KIF5C, PSMB9, TMSB10

Column: mmc5.xlsx-S4_top13_gene_table-SSc_CD27
Genes (11): ATP5F1E, BCL2A1, CD69, FOS, HLA-DRB1, IL4R, KIF5C, S100A10, TCL1A, TMSB10, TMSB4X
